Paper: PMC7970654
Source: Rummagene, which extracts columns of genes from supplementary tables. Genes are given as human symbols even where the study used another organism, and not in the table's order.

Column: pnas.2014345118.sd02.xlsx-DatasetS2-gene
Genes (90): SURF6, DNTTIP2, MCM4, XAB2, PIGN, TPI1, RFC1, PLRG1, MPHOSPH10, TAMM41, ALG14, MED7, POLR2G, RRS1, NSF, WBP1, NAB2, PAK1IP1, CACNB4, FRS2, DNAJC19, POLR1F, RPL30, DDX47, AQP9, ESF1, RPL32, CDC42, DENND2B, PMPCA, TSEN2, CTDP1, MLST8, GDI1, MCM7, RPLP1, UBA2, DHX8, TRAF3IP2, CDC37, RTP1, TMEM171, NET1, POLR2B, PLP2, NIP7, PDCD11, PABPC1, DHX16, AFG2A, RRP9, KRI1, OSGEP, TRMT61A, STN1, NSL1, NSMCE3, TTI1, SNRNP200, BET1, RPL28, PWP1, MAS1, TBL1XR1, EXOSC9, TAF6, DOLK, RIOK1, LSM5, NSMCE2, NUS1, MCM3, FHL1, VCP, POLR2H, POP4, HIP1, NEO1, CCT3, APOBEC3G, MCM2, ORC6, UBA1, CD248, TRNT1, CDC34, CHCHD4, EXOC5, PSMD3, DTYMK
